Paper: PMC9209506 (part 1 of 2)
Gene lists read by software from the paper's tables and supplementary files (Rummagene). Names were converted to human gene symbols, whatever the organism studied; row order is not kept.

Column: 41421_2022_402_MOESM4_ESM.xlsx-Sheet1-Unnamed_6
Caption: representative molecular signatures of these clusters are shown in Fig. 1e and Supplementary Table **S2**  Supplementary Table S3
Genes (262): SEMA3C, RARRES1, ARHGAP20, CHI3L1, PLAC9, CTHRC1, TRIO, PSD3, CD55, CNTFR, HTRA1, CITED4, RARRES2, APOE, TMSB4X, MMP2, SFRP4, AIF1L, CXCL12, MYLK, VASN, BHLHE40, FNDC1, COL6A3, ABL2, THBS2, SLC39A14, ANXA2, SMURF2, ZNF385A, FBLN2, SERPINE1, GDF10, RHOB, NTN4, F3, FN1, LRRN4CL, COL4A2, PODN, ANGPTL2, CFH, IGFBP3, DHRS3, STXBP6, TGFBR3, MT1F, BOC, RAMP2, IGFBP6, EMILIN2, F10, WNT4, PTGIS, ACTB, PLAT, CYP26B1, THBS1, COL14A1, HSPB6, S100A10, GGT5, PRSS23, WNT2, MT1G, CLEC3B, MT2A, SRPX, MT1M, HTRA3, MT1A, RRAS2, DBN1, SPRYD3, CHI3L2, JUN, BGN, SPARC, GPC3, UGDH, PLPP3, IGF1, MGP, ECM1, CTSK, LRRC17, RASD1, BMP7, LHFPL6, TNNT3, FMO2, GAS7, TPM1, CAVIN3, LIMCH1, TPPP3, PROCR, MYL9, FGF7, MT1E, C11orf96, GPRC5A, CPB1, APOD, NTM, ABCA8, MEDAG, PDGFRB, DPYSL3, AXL, APOC1, OSR2, CYGB, HSD3B7, PAMR1, FST, LOX, FSTL1, OGN, ACE, ALDH1A3, IFITM3, TAGLN, ZEB1, PSME2, ENPP2, NT5E, BASP1, PTX3, CCL19, BDKRB2, GPNMB, ACSL3, COL3A1, IL32, HMCN2, DUSP1, PRG4, MRPS6, PCOLCE2, HAS2, EDIL3, GALNT15, NTRK2, TNC, GADD45G, S100A6, SLIT3, ADH1B, GUCY1A2, COL15A1, SPRY1, RND3, DKK1, YWHAH, SOD3, CD70, LTBP1, NCOR2, MARCKS, CILP, GAS6, MT1X, PTHLH, LGR4, IFI27, SPON2, TMEM35A, AKAP12, UAP1, VCAN, FABP3, CD34, GJA1, PPP1R14B, CAMK2N1, PIM1, PLXDC2, TNFAIP6, SLPI, LAP3, FABP4, C7, SVEP1, IGFBP7, LOXL1, CXCL14, SLC5A3, C1QTNF3, COL1A1, ADGRG2, MYOC, ARHGAP29, ABLIM1, CADM3, NR4A1, ANOS1, OLFML2A, ACKR3, CCL2, ADAMTS5, ADGRD1, GFPT2, VEGFA, SELENOP, JAG1, SPARCL1, LTBP4, CDA, CD248, GADD45B, CREB5, CST3, SOX4, ANGPTL5, CD9, NBL1, IGFBP5, ANTXR1, IER3, HAS1, THBD, FBN1, PPIC, FABP5, SCARA5, ARL4D, CD36, CCN5, CPE, MFAP5, EFHD1, PDK4, SFRP1, TNXB, DPP4, KLF4, C12orf75, COL5A1, SH3BGRL3, SLC20A1, PLXDC1, CXCL10, CYP4B1, C17orf58, ITGBL1, S100A16, SDC2, MGST1, ITGA11, COL4A1, ADAMTS2, TSC22D1, PI16, SMOC1, DST, PRELP, KCNAB1, PMEPA1, DACT2, NRP1, POSTN

Column: 41421_2022_402_MOESM10_ESM.xlsx-Sheet1-Unnamed_6
Caption: CLEC3B and the negative control (q value < 0.05, differential expression test; Supplementary Table **S8**)  Supplementary Table S9
Genes (214): HLA-DPA1, APOE, HLA-DPB1, SDC3, NRP2, HLA-DRB5, IGFBP4, FXYD6, LILRB2, CTSC, LIPA, CPVL, SLC1A3, MARCKS, C3AR1, MSR1, MGLL, DST, NRP1, AKR1C3, CFP, LTC4S, HLA-DRB1, TKT, ZFP36L1, DHRS9, EREG, GM2A, CD68, RARRES1, TREM1, HTRA1, CYP27A1, PDK4, TTN, SELENOP, PLD3, CD209, COTL1, FLT3, CD1E, FPR2, CMKLR1, CD36, GATM, MERTK, CYBB, LYZ, CAVIN2, JUN, GAS6, S100A9, FTL, FUCA1, GRN, PLAC8, HLA-DQB1, IL1R2, FCGBP, CCR7, C1QC, STXBP2, MITF, DNAAF1, MAFB, NET1, CST3, CD300E, CSTB, SIGLEC1, CSF1R, CCL8, RNASE1, MPP1, SLC11A1, JAML, CCL22, SAMSN1, HRH1, CCL2, CCL17, OTOA, CCL3, FRMD4B, CD1C, IQGAP2, LPL, CFD, CTSB, IL1B, NRARP, TMEM176B, C19orf38, CD2, FOLR2, APOC1, ADAP2, NPL, PLA2G7, ALDH1A1, CTSK, HLA-DQB2, MS4A7, CD84, CD48, NPC2, CLEC12A, CSF3R, EGFL7, MMP9, FPR1, SERPINA1, CLEC10A, LGALS3, LGALS2, CD1B, CLEC4E, GPR34, PLIN2, TIMP1, RCAN1, PKIB, PSAP, CCL20, CD74, MS4A4A, STMN1, CTSZ, TMEM37, KCNJ5, C1QB, APOBEC3A, A2M, CD163, CD9, DUSP5, EGR1, GABRB2, LILRB5, S100A10, PLTP, FCN1, HLA-DRA, BLVRB, SLC40A1, FABP5, COLEC12, KCNMA1, C12orf75, NOPCHAP1, CCL18, FCER1A, SPP1, VCAN, C5AR1, CD52, EMP1, CTSD, ENHO, ARHGAP18, TREM2, ACP5, LTBP2, NUPR1, LGMN, LST1, TNFAIP2, CST7, CCL13, KLF6, MRC1, TIMP3, CXCL12, ABCA1, AIF1, C2, STAB1, MAMDC2, MFSD1, FABP4, THBS1, SRGN, ASGR1, FCAR, TTYH3, HPGDS, RND3, SLCO2B1, SCN9A, ECM1, S100A12, S100A8, TMEM176A, BCAT1, CSTA, LILRA5, SERPING1, IGF1, NCF4, ASAH1, HLA-DQA1, GPNMB, HOMER2, CPM, LYVE1, DAB2, CTSL, F13A1, GNG11, DHRS3, NAMPT, CLEC7A, GPAT3, C1QA

Column: 41421_2022_402_MOESM3_ESM.xlsx-markers_all-Unnamed_6
Caption: the thighs of four healthy donors were also collected (Fig. 1a and Supplementary Table **S1**)  Supplementary Table S2
Genes (1521): SCT, PTTG1, GPNMB, SLC11A1, GADD45A, EFHD1, CXCL9, AKR1C1, TAMALIN, IRF8, IGFBP4, DKK3, TPSB2, PKP2, P2RY14, CD40LG, SLCO5A1, BMP2, HLA-DQB2, TFPI2, HES1, IGFBP5, SERPINE2, C1QC, MT1A, ASF1B, DNASE1L3, FOXP3, ATP1B1, PTCRA, BMP2K, CXXC5, PSD3, PLN, ITM2A, SLC32A1, ZFP36L1, THAP2, IFI30, KPNA2, FRMD4B, BICC1, CSF2RB, CYTIP, MCTP1, CPA3, TNFSF9, DCN, EPHB1, KCNK6, ELN, MDK, TK1, APOLD1, PPP1R14A, NDC80, CLEC4E, CD37, FAM107A, FAM241A, TSHZ2, PPIC, TKT, RBM47, KLF6, OAS1, PAG1, COTL1, TGM2, ITGA6, CCL17, IGLL5, WNT11, IFITM3, CLEC14A, NEURL1B, SEMA3F, BATF, ANGPTL5, LIMCH1, TSC22D1, ADAMTS5, SERPING1, NR4A2, SOX7, TRAF1, TUBA1C, F3, RTN1, NRN1, CCR7, SMPD3, CD3D, SPARC, HRH1, EFNB2, JUN, GPR155, IGFBP6, PTGS2, SRPX, ANGPTL2, CD48, AP1S2, JCHAIN, LILRB4, SMCO4, OGN, NINJ1, PPL, RHOH, CCL19, H2AC12, TCN1, ANOS1, TAGAP, CFD, NRP1, SERPINA1, BLVRB, MFAP2, CD86, FGFBP2, SLC31A2, CXCR3, ZFHX4, CEMIP2, H1-2, COLEC12, BLK, APOE, TREM2, CD79A, C1S, CD24, SCN11A, FCGR2A, DERL3, ASGR1, ABCA8, CD80, GALNT15, CCL13, ADGRL4, KHDRBS3, RGS1, CNN1, PTPRB, PHACTR1, CREM, LST1, CTSL, ACP5, S1PR5, TNN, HILPDA, CLEC12A, FKBP11, MECOM, NID2, CMC1, GM2A, CEP55, DPP4, CYBB, OMD, CNTNAP3B, MATK, CD84, SKA1, CSRP2, LOXL2, LOXL1, TSPAN18, RAB11FIP1, PDGFRL, AHNAK2, HES4, SELENOP, GIMAP4, CHI3L1, GINS2, HSD17B13, DUSP4, ITIH5, PODN, CKS2, MS4A7, MYC, PITX1, SEMA5A, ZEB1, SMIM5, ALOX5AP, BASP1, SAT1, CD247, CADM2, STAB1, FNDC1, UAP1, NRP2, NRARP, LTBP4, PARM1, DIPK2B, PKIB, SDF2L1, MS4A2, TIPARP, SGK1, YWHAH, TOP2A, RAPGEF5, RARRES1, CD93, CD52, RGS13, ACTB, ADAMTS4, CTSH, C7, UBD, CCL8, MRPS6, KLRC1, CKB, IGSF6, KYNU, GASK1B, DSC2, NKG7, NUSAP1, ITM2C, LAMB1, RUBCNL, HMOX1, UBE2C, IL3RA, BCL11A, INMT, KLRD1, EFEMP1, THY1, KRT5, TMEM170B, KIF25, INSIG1, CHL1, CMA1, NIBAN3, RNASET2, AQP3, ID1, ESAM, FLRT2, KNL1, NRGN, EGR3, PGAM2, JAM2, DACT2, CCN5, CHST2, CCDC170, CDCA3, INHBB, FXYD6, CCN1, NET1, ERG, ABCA1, NCAPG, STEAP4, ID4, GNLY, TNFAIP6, SEL1L3, MERTK, C1QB, SLAMF7, PTX3, MEF2C, TMEM37, PACSIN1, UGCG, NCKAP1L, CR1, IER3, SPTSSB, FMO3, ST14, PTGDS, KCNK10, KIF11, CSTA, GPBAR1, VIM, TNFSF10, ADISSP, CH25H, EFHD2, PFKFB3, CCL3L1, SNCA, ENTPD1, PRRX1, SDC3, EPAS1, BUB1B, RGS2, EDNRA, PDLIM3, IDO1, HPGD, GATA2, MNDA, CLEC4A, TIMP1, FCGR2B, TGFBI, RNF144B, CYP4B1, HLA-DMB, JAG1, SYNGR2, ADAP2, FILIP1, TBXAS1, RHEX, CXCL16, ACTG2, PKMYT1, LAMP3, CNGA1, PLCB4, BCAT1, DCLK1, TMEM176B, GAS2L3, ZNF331, ANXA2, PAMR1, ADAMTS18, BATF3, CENPF, EDIL3, CST3, STMN1, TOB1, BTNL9, CRABP2, CDKN1C, DUSP2, KDR, EGFL7, COL18A1, SHANK3, CD69, KCNMA1, EMCN, ITGA11, COL1A1, CXCL12, WDFY4, VEGFD, SOX17, CD70, IFIT2, NTRK2, PLAT, HERPUD1, HSP90B1, ACKR4, EZR, CLNK, HCST, HMGB2, ADIRF, CYP26B1, CAV1, SMURF2, PDE6G, CXCR6, CXCR4, FUT7, ISM1, CMKLR1, SLC40A1, LILRB1, CD36, PLEKHO1, CDCA2, ITGB4, CD1D, C12orf75, CARD16, CDH13, CD55, NFKBIZ, SMC4, ADM, COXFA4L2, RAMP2, CASQ2, MPEG1, LILRA2, OTUD1, C3AR1, ABI3, CCL2, CLU, GZMB, SLC8A1, PLK2, SHTN1, KIF2C, CSF2, PMEPA1, NLRP3, STX11, TNFSF13B, AOC1, COL6A1, MYH11, PTGIS, TSPYL2, CRYBG1, EDNRB, OSR1, CX3CR1, DEPP1, GPAT3, PLA2G7, CD27, SECTM1, UBE2T, SPP1, A2M, MX1, NCEH1, MXRA5, S100A13, ENPP2, PYCARD, HMCN2, DNAAF1, GSN, CA12, CD9, C1orf115, CCL4L2, C19orf38, ISLR, FMO2, IGF1, NTN4, GZMM, FOS, IRF4, TRIO, CLDN5, PBK, IL32, CEBPD, CLIC5, CD40, CLSPN, FABP3, COL12A1, GJA1, COL5A1, HSPA5, DPYSL3, PKP1, FBLN5, VDR, ACSL3, AQP9, SPARCL1, MND1, RGS5, PMAIP1, CST7, WNT4, PI16, CTLA4, SH2D1A, FCRL5, ZWINT, MYL9, DACH1, C5AR2, ENHO, APOL1, FUCA1, ABCC9, CLEC9A, NUP214, NPL, TYMS, KCNJ5, COL25A1, TPM1, TM4SF18, HMGA1, ADRA2C, SOD2, ADRA2A, ACSL1, TINAGL1, GZMA, DRD4, IL1B, MID1IP1, MFAP5, PLD4, KCNK17, TFRC, TXN, F13A1, LCK, CRISPLD2, GATM, GATA3, GAS1, PILRA, CCL20, ABLIM1, PDGFB, IGFBP7, HMGB3, CENPA, RUNX3, NCR3, H1-5, PIM1, CD14, SEMA3C, COL15A1, CDKN1A, TYMP, CCR10, FGD2, TAF9, FBXO27, CASP1, XCR1, NFKB1, GPRC5C, LAIR2, AVPR2, S100A9, FCER2, IL33R, PLAC9, H3C2, ASPM, FADS1, NR4A1, HCLS1, CCL22, TSPAN13, BOC, CD33, PDK4, OSM, CCL18, C1orf54, TPPP3, WARS1, CLC, CMPK2, COX4I2, TMEM35A, RGS18, KCNE4, CPM, ATP1A4, IFI6, ANGPTL1, GTSE1, CD3G, PTGFR, LRRC26, MYOC, THEMIS2, MSR1, NUAK1, FCRL1, APOD, RAB31, FCAR, TNF, COL6A3, VPREB3, SRPX2, MAFB, MEOX1, S100A6, SLC7A5, HBEGF, SPOCK1, LILRA5, COXFA4L3, CAMK2N1, SLC43A2, FHL1, NOPCHAP1, HLA-DRB1, CBFA2T3, OLFML2A, IFIT3, RNASE1, DLL4, PPP1R14B, LTBP1, SLC5A3, CCNB1, C3, PLIN2, LAMC1, CHMP1B, PDGFRB, PTGES, GRN, KANK3, SLC16A3, PDE5A, PLEK, PSME2, CD34, THBD, PTPRE, TSPAN33, C17orf58, FBP1, APLNR, GGT5, SPI1, GPRC5A, DOK2, TCF15, KDELR3, AXL, TMEM176A, C1QTNF3, PCOLCE, RASD1, RAMP1, ADAM28, FAM110D, LMO2, CAVIN1, FDX1, XCL2, LIPA, EAF2, AKR1C3, MEOX2, HLA-DPB1, PGF, RASSF4, GUCY1A2, LGALS1, CCRL2, LMOD1, RAC2, SPRYD3, POU2AF1, IL1A, LEPR, ARRB2, TNNT3, CD3E, TNC, NOTCH3, S100A8, PIK3AP1, CDH6, PLAGL1, CPVL, ATF3, HMMR, BMP7, HTRA1, SH3BGRL3, ABL2, MAMDC2, BANK1, MS4A6A, TCIM, MFSD12, NUB1, RBP7, ARL4A, PAWR, CITED4, CD248, CALD1, LRRC17, CD163, DOC2B, TMSB4X, VAMP8, TNFSF15, TUBA1B, MYCT1, BIRC3, PIMREG, MACROH2A1, ATP1B3, SMOC1, IRAK3, LILRB3, SMAP2, ICAM1, SLC7A11, CTSZ, FGF7, TNFRSF17, ANGPT1, SERPINF1, ADAMTS1, GCSAML, C1QTNF9, CENPU, PLXDC1, ERRFI1, LGALS2, FPR2, MAL, AVPR1A, ZEB2, PRELP, LILRA4, LGMN, ARL4D, OAF, SEMA3D, HSPB6, TUBB2A, DEPDC1, CD83, DDR2, TIGIT, CLEC4C, NEK2, RRAD, DNAJC5B, GNG7, DBN1, CDKN3, RHOBTB3, LY75, CRHBP, DUSP6, SLIT3, RTKN2, SLC15A3, ADGRG1, REL, ITGAX, HLA-DOB, TPX2, CD38, CD7, S100A12, MAP1A, LMNB1, BHLHE40, ASPN, ADAMTS2, GPX3, CD74, AOAH, CCM2L, CD300E, AOC3, EZH2, BCAM, ABI3BP, PLAU, SFRP1, AQP1, RAMP3, ATAD2, VEGFA, HAS2, MAP3K8, RND3, ALDH1A1, ITGB2, ATF5, CSF1, FCRL2, CD79B, JPT1, CDC42EP4, GDF10, FLT3, NCF4, E2F8, H1-3, BTK, LDLR, VMO1, EMP1, PLPP3, CDKN2A, RRM2, ARHGAP18, KLF4, CTSD, BDKRB2, SEC11C, HAVCR2, IL2RA, TM4SF1, S100A10, GPR65, SLITRK5, PRMT9, OSMR, MKI67, CTHRC1, KIF15, APOC1, CYP2S1, AKAP12, CD209, PDPN, MARCKS, SLC7A7, KCTD12, ACTN1, TRIB1, SUCNR1, POGLUT1, PCOLCE2, DTHD1, MRC1, NPC2, SLC29A1, TIMP3, BID, IGFBP3, CCDC146, GFPT2, OTOA, CTSC, MAP1B, LYZ, EGR1, HEY1, LAMP5, MT2A, FSTL1, KIT, C9orf72, LGR4, S100B, CD8A, SRGN, PRF1, LGALS3, CD177, MTHFD2, ARHGAP20, LGR5, DST, COL1A2, FCGBP, CPXM1, HAS1, NFKBID, CPE, TIFAB, RIPK2, GJA4, TFEC, PODXL, KIFC1, SPN, CAVIN3, LDLRAD4, SERPINH1, PMCH, NT5E, ID3, AURKB, ADAMTS9, NCF2, ETV3, NTM, OTULINL, MEDAG, NEXN, GAPT, CHI3L2, CAVIN2, C2CD4B, HLA-DPA1, HERC5, EREG, SFRP2, LACTB, PROC, OSR2, CKAP4, FAM180B, MT1G, VNN1, KLRC2, CRLF1, ACKR3, ELL2, OLR1, RASL11A, MMP19, RILPL2, CST5, NR2F2, TLR2, HLA-DOA, FCN1, TVP23A, STXBP6, GPR183, LILRB2, HOMER2, SMOC2, ABCA9, DAPP1, THBS4, PHLDA1, SNX10, GABRB2, IRF7, TNFRSF18, NAMPT, CCL4, MYLK, CALHM6, GPR171, MSX1, LYPD3, SCNN1B, RAB13, H2AC11, MT1M, HSPA1A, SLC2A6, TNFRSF13C, CDT1, C11orf96, PHLDA3, ECM1, GPC3, TENT5A, GPIHBP1, CCR6, SERPINB9, SPNS2, MAFF, SERPINE1, ITGA1, MMRN2, MEST, VIPR2, TNFRSF1B, ABCA10, ACTA2, MIS18BP1, THBS2, PRDM1, TNFSF14, LMO3, PLK1, DKK1, CD1B, RGS16, ANLN, OLFML2B, CETP, IGFBP2, SDC2, UGDH, PLSCR1, SLAMF8, BTG2, SYK, FCER1A, FAM43A, SOX18, FSCN1, MGLL, CSTB, CENPM, EBI3, LAPTM5, SOCS3, IFI27, TTYH3, TET2, LAMA4, GLUL, TNNI2, RFLNB, MITF, FCGR3A, CCND1, TCL1A, MYBL2, MARCO, TWIST1, BGN, H4C3, PRXL2A, HSD3B7, DHRS3, SYT1, CENPE, SAP30, MFAP4, IL7R, ASS1, VCAN, PLXNA4, MT1E, PTPN6, IL4I1, USHBP1, ADA2, FIBIN, CCDC81, EPSTI1, LGALS9, NR4A3, BMP4, ACKR1, C1QA, NEGR1, SCARA5, CCNA2, CRYM, KLRB1, MS4A4A, FGR, MREG, PRPH, GPR34, ANK2, IL1R2, TSPAN8, SPOCK2, SLC1A3, RAPGEF3, RERGL, FCGR1A, PNOC, TPSAB1, KIF4A, TLR4, GCA, PIM3, CSF3R, SLC39A14, HCK, TGFBR3, TUBB2B, PHEX, HMSD, CILP, MXD1, RAB7B, APOBEC3A, ARHGAP22, DLGAP5, HLA-DQA1, CFH, RGS10, ALDH1A3, HOPX, DPEP2, DUSP5, CRIP2, CADM1, FHL5, ENO3, IFI44L, CA4, CXCL1, CIITA, TAGLN, PRG4, SOD3, ENTPD3, PALMD, NOVA1, IL12B, TTN, KLRF1, ZFAND5, SH2B3, GJC1, CXCL10, H2AC16, CSF1R, GK, SCN9A, FRZB, COL4A2, TREML1, PLD3, MYO5C, IL6, CYGB, ADGRF5, TNFRSF9, QPCT, IL2RB, CNTFR, LXN, GPR157, ECRG4, ID2, SPINT2, COL3A1, KCNE1, INHBA, LILRB5, CD4, MPP1, ANGPTL4, SLC20A1, TREM1, POSTN, EDN1, FTL, ARHGEF15, CERS6, LIMD2, LTB, DOCK2, RUNX1T1, ASAH1, CSF2RA, PPY, EIF4E, DUSP1, VASP, BCL2A1, MAD2L1, PPIF, ENAH, CCDC71L, ANKRD29, LPL, F2RL3, SPIB, PTHLH, MCAM, GUCY1A1, SPC25, G0S2, PTAFR, FGF9, IRF1, MFSD1, TIMP4, GIMAP7, AEBP1, CDK1, XG, ANXA3, GLIPR1, TIE1, BAALC, SELL, CTSS, GLDN, TROAP, PLVAP, CERCAM, PRSS23, JSRP1, PALLD, CCR1, CXCL8, PKDCC, RASIP1, SCIMP, CLEC3B, LAIR1, EMILIN1, CCNB2, S100A16, CP, SVEP1, TSPAN7, CTSW, TNFRSF11A, CYP27A1, MYBL1, CXCL14, PCLAF, KIF14, GFRA1, NCF1, RBMS3, H2AZ1, ARHGAP29, CLN8, SGO1, CEBPB, HTRA3, KIF23, CXCL3, SDS, PLPP1, COL4A1, EMILIN2, ALCAM, ISG15, PLAUR, FNIP2, IL18, ISG20, GAS6, AIF1L, AIF1, GAS7, MMP9, LRRN4CL, GADD45B, ESCO2, NEBL, USP53, RARRES2, NFIB, CITED2, MRC2, FRMD6, EGFR, BIRC5, RCAN1, COL6A2, SAMSN1, TUBB, POLR1F, SLC24A4, CRTAM, TUBA4A, CLEC11A, MTUS1, STXBP2, SLPI, MMP2, SLC18A2, PROCR, CAPG, FAP, MT1X, SOX4, RB1, XCL1, SMARCA1, RAB20, PTGER2, TPM2, ABHD5, CD163L1, NUPR1, TMTC1, CYYR1, C1R, COLEC11, LAP3, HGF, CXCL2, PIK3R3, FBLN1, LTBP2, PDGFRA, GRK3, CREB5, NABP1, TSPAN15, VSIG4, CRYAB, SSUH2, DPT, NCOR2, ADGRG2, SNCG, KCNAB1, NBL1, TACSTD2, ICOS, IFNG, CD68, TXK, CTSB, GBP4, FBLN2, TTK, TNXB, JAML, SCAMP5, VWF, LRRC25, ZNF503, FPR1, FBN1, FABP4, CCL14, SCN4B, RSAD2, CCDC80, SGO2, HLA-DMA, POU2F2, AREG, CD300LG, THBS1, CX3CL1, ADGRD1, COL5A3, FAM111B, HLA-DQB1, COL5A2, PLA2G2A, FPR3, CTSG, DSG2, NCAPH, MMP23B, DAB2, IL1RN, CHML, HLA-DRB5, C5AR1, ETS2, LY86, TYROBP, CDCA8, LMCD1, CDC20, GBP5, CKAP2L, ALOX5, SEMA3G, SEMA7A, MARCKSL1, CD72, CD1C, IL10, ZNF385A, PELI1, PLXDC2, CD2, SPRY1, PCDH17, SAPCD2, KDM6B, RHOB, HPGDS, IRS2, FST, NNMT, SLCO2B1, ACSL4, SFRP4, FCN3, OGFRL1, MS4A1, BST2, FABP5, CCN2, LRRC32, FHL2, P2RY13, SNAI2, EGLN3, CPB1, WNT2, FOLR2, EGFLAM, FLT1, FILIP1L, NUF2, CCL5, FGL2, SPTBN1, KIF20B, TRIM63, PCNA, FCER1G, ADAM12, LYVE1, ITGAM, NFKBIA, FERMT3, FOXM1, IFIT1, CCDC68, HDAC9, LTC4S, BCL2L14, CST2, CADM3, RRAS2, GADD45G, NID1, SIGLEC1, CDA, LYN, AVPI1, LUM, DMXL2, LCP1, PLAC8, BRCA2, CD300A, PSAP, MZB1, COL14A1, CLIC3, CDH11, TPO, SYNPO2, NCCRP1, CFP, AADAC, PECAM1, C1orf162, CD1E, RGCC, CTSK, LAMA2, FRY, PDE4B, GZMH, PABPC4, NHERF2, AURKA, RASGEF1B, HLA-DRA, TNFRSF4, OASL, LIFR, GFRA2, CCDC3, MGST1, EVI2B, HELLS, MT1F, GEM, CCDC88A, UCP2, CYP1B1, ACE, TNFAIP3, ITGBL1, TLR7, MGP, DHRS9, VASN, RERG, CHRDL1, ASB2, ARMH1, ANTXR1, DIAPH3, TNFAIP2, LOX, CDH5, ADCYAP1, GBP1, AKR1C2, AMOTL2, AOX1, ALDH2, FN1, ECSCR, NR5A2, CDCA5, ADH1B, ADGRE2, PLTP, PHLDA2, NOTCH4, FTH1, LTA4H, CLEC10A, C2, IQGAP2, GZMK, SPON2, B3GNT5, HDC, LHFPL6, LCNL1, SDC1, CD160, F10, CCL3, LAD1, CD8B, GNG11, RNASE6, FYB1, PCDH1, EBF1, KLRG1, CLEC7A, CORO1A, TNFRSF13B, SORBS2, PLEKHH2

Column: 41421_2022_402_MOESM11_ESM.xlsx-Step2_regulonTargetsInfo-TableS10_Macrophage_subpopulation-specific_regulons_and_their_targets_revealed_by_SCENIC_analysis
Caption: Supplementary Table S10
Genes (34): TF, NFKB1, STAT2, BHLHE40, KDM5A, JUN, FOSL2, NFIL3, FOXO3, BRCA1, BCLAF1, NR1H3, REL, NFKB2, SPI1, FOSB, IRF7, IRF1, ETS1, RUNX3, IRF4, ATF3, FOS, CEBPB, JUNB, FOXP1, BATF3, RXRA, CREM, MITF, SPIB, STAT1, JUND, ETS2

Column: 41421_2022_402_MOESM11_ESM.xlsx-Step2_regulonTargetsInfo-Unnamed_1
Caption: Supplementary Table S10
Genes (1272): SRRM2, PIP4K2A, TNIP2, FAM107B, IFNGR2, RARA, HIVEP2, AIMP1, BLNK, NFKBIZ, MIDEAS, EPB41, HECA, TSC22D2, KLF9, RPL22L1, ODF2L, HERPUD1, TP53INP2, RELB, BAZ1A, KLF12, B4GALT1, YPEL5, CDKL5, MID1IP1, PPP4R3B, SBDS, DNAJA1, PRPF38B, HES4, LEMD3, TRAPPC10, OASL, GHRL, BORCS5, HNRNPC, CD36, FABP4, PLEKHG2, MPLKIP, RNF114, TRA2B, INHBA, APOL2, SLAMF8, STAT4, CTSD, CDK2AP2, SPOCK2, MMP2, MAP3K8, ITGB7, CSRNP1, SLC7A5, NUCB1, GCLC, MEF2D, TAF1, FBXO9, RSRP1, ZNF292, PIAS2, BRD4, ZMAT1, DYNLT1, PSMB4, TRIM22, HRH1, ACAP1, PHF20, JUND, EIF4H, SRSF4, TMUB2, CLCN6, SLC1A5, ALG13, XRN1, PSIP1, DR1, ADPRH, BNIP3L, CPQ, HLA-A, CD55, LPCAT1, PNRC2, KCTD12, DNPH1, KLHDC10, PSMA4, SBNO2, UBA2, CD72, MBNL1, CITED2, INSIG1, RNF44, IL16, DRC8, FRAT1, CST7, ATF3, UBR2, PDE4DIP, NAF1, GIGYF2, GRINA, ACSL1, PSMB8, RB1, PIM2, RAB13, CAMK2D, RHOB, FOSB, DDIT4, P2RY10, ETS1, SH3TC1, RARRES1, HPS5, KLRG1, DHX58, SEMA6B, DNM1L, EIF1, PSMB10, INTS6, NASP, MLLT3, ARHGEF1, THBD, RSF1, CD3E, HES1, PARP14, BLOC1S6, GPNMB, ZMIZ1, CAMKK2, XAF1, SEMA4A, ST7, FLI1, MED13L, BIRC3, SOCS1, GZMB, HNRNPF, MCM7, IREB2, PLAGL1, TRIM25, DYNC1H1, SLC2A4RG, PLEKHA2, HMBOX1, CRY2, PRKCSH, SRSF5, NID1, TNFAIP6, GOLGA8B, RHBDF2, ATF7IP, CHAF1A, GAN, PNKD, FILIP1L, CKS2, KDM6A, METTL8, IFI35, ISG20, PHLDB1, OGT, FBXW5, RSBN1, ATF5, RCN1, FAM177A1, ABCA1, TCTN3, LCORL, TOB1, TNRC18, TLE3, HGSNAT, VAMP5, GASK1B, YY1, RLF, MCM5, PML, JARID2, LGALS9, CNOT6L, PLAAT4, TMEM51, GGA2, CBLB, RHOG, TAB2, ANKRD22, MGMT, TTBK2, LONP1, NAPA, FOSL2, DOK2, BATF, TFDP1, RBM39, DDX60, TET3, SSR3, RLIM, VAPA, SPNS3, RHOH, NRARP, ETV6, PPARD, TMSB10, GNAI3, PNRC1, ZBTB10, ARMC9, CHMP1B, NCKAP5, CDC42SE2, CDC40, LGALS3BP, GBP1, PCNA, CYTH1, TGIF1, METRNL, PTP4A1, UBE2S, RNF19A, DPEP2, ALDH3A2, COPRS, MAT2A, IL6ST, AAMP, MDM4, OPA3, TMEM88, EPSTI1, TAGAP, PPP1R3B, ERAP2, PTGIR, NMI, KIF13B, MTOR, TBC1D9, SDE2, JAK3, SLC49A4, CEP44, KPNA2, MOB3B, ING3, PKN2, DUSP1, GBP4, DNAJB6, PSMB2, LILRB1, ERN1, NCK1, SF3B2, TXNRD1, GZMH, GIGYF1, EIF2S1, HSPA1A, EHD1, PPP1R10, SUN1, NLRP3, FAM133B, ADA, CD40, POLR2A, NKG7, SGSM2, ZNF644, AFF4, SHISA5, ATP6AP1, CNOT2, NFKBID, LCP1, TRAF5, PDLIM2, IFIT2, LPXN, SECTM1, RPS17, RANBP2, UROD, SYAP1, SF1, KLF4, CD53, CYBB, MMD, ZEB1, DCUN1D3, ADAMDEC1, BIRC2, NEU1, TOM1, PIK3R1, TRIM52, ACSL3, NCK2, NXF1, NAMPT, CTNNB1, PPP1R15B, HERC5, CCND3, SLC3A2, ARID1A, NPTN, SPOPL, STARD13, MIEN1, MVP, FCGR1A, CASP4, ANKRD13A, TAGLN2, ELL2, HOPX, BHLHE41, PFKFB3, ETV3, COQ10B, MXI1, GCH1, WARS1, PTGS1, ELF1, SFPQ, RASSF1, NUB1, GPR84, GNB2, BTAF1, DDX5, RERE, CHMP5, AKIRIN1, MECP2, BANP, ARMCX3, NDEL1, LCK, BCL3, PIM1, IKZF1, NCOA3, SAMSN1, IRGQ, TMEM164, DRAM1, CYSLTR1, GBE1, ILK, APOBEC3G, IL15, GPCPD1, TNFSF13B, LYPD3, FABP5, C9orf72, TNNT1, HIVEP1, WSB1, RBKS, TUBA4A, YTHDC1, CSK, GBP2, DDHD1, REST, USP53, MED10, RBM47, DOCK10, LPCAT4, ZMAT2, SH2B3, C1GALT1, GADD45A, RCC2, SLC8A1, LPIN1, SKAP2, KCNAB2, FGL2, WDTC1, EPC1, NOSIP, OAS2, DDX21, CCNY, FAM89B, PLXNA1, KDM6B, SSBP2, AIG1, SUSD6, WIPI2, LDLRAD4, GGNBP2, ARHGAP18, AGAP3, ADIPOR1, PABPC1, LY6E, FAS, RBM26, TMEM259, CSDE1, TRAPPC2L, ATP8A1, SLC38A2, STAT6, NUMA1, IFITM1, CASP7, PPP1R15A, ERF, ADRB2, RABGAP1L, ITPRIP, STX4, SETD2, IFITM3, JAK1, C1S, EXT1, CTDP1, CD96, SLC41A2, TBCC, HIPK1, MARK3, DICER1, CHD2, NR4A3, CXCL8, TNFRSF14, DENND4A, RAB42, SLC39A8, SCARB2, GNLY, DUSP5, IL18R1, ARL4C, MICAL1, CLK1, PAXBP1, ZNF331, RINL, DBF4, KARS1, MAP2K1, DCN, BCL2A1, MAFB, LITAF, DDX3X, C4orf33, CD83, B2M, ATAD2, IPCEF1, FOXN3, LCP2, HSPBAP1, TBXAS1, RRP12, PUM1, ARL8B, NUFIP2, CD300C, SP100, MCM3, H3-3B, MPHOSPH8, ZSWIM6, ITK, PPP1R2, UBE2L6, SLAMF9, EIF2AK2, CXCL16, TSC22D1, CCL5, PTPN4, KDM2A, TBC1D10C, BSG, GSDMD, MIDN, CEP295, TCF4, MLXIP, NFAT5, BRD2, ABLIM1, NRIP3, MAFF, TDRD3, ADGRE5, JOSD1, STX11, PPP2R5C, CSNK1A1, CBR1, RBM25, UBR5, MAP3K13, AP2M1, CCR7, DNAJB2, SBF2, BCL7B, HIBADH, LMNA, BMF, MCOLN2, SRSF11, CD3D, GUSB, TCERG1, PLCL2, AZIN1, TSTD1, RAD51C, SAMD9, PSMA5, ARID4B, LTB, TNFRSF18, ABHD5, DENND4B, SPOP, HNRNPH1, SKAP1, ABL2, PRMT9, WTAP, RILPL2, DNASE2, ADAR, RNMT, BRD1, REV3L, CDKN1A, BHLHE40, KANSL1, GPR183, ISG15, CCDC149, LILRA2, DOK1, KLF10, UBE2D3, RHOC, EREG, MYO1F, UBALD2, SMAD3, PPARG, PCF11, SPIB, B3GNT5, RPS27L, TIFAB, ARID3A, CASP9, SNTB1, FAM110A, CLEC2D, RBM5, PARP8, STK4, ZNHIT6, SDCBP, ANXA6, YTHDF3, PTBP1, ABCG1, NSUN6, IRF2BP1, NFKB2, XBP1, SYTL1, NECAP1, NOD2, ABL1, CASS4, SMC4, ENC1, MANBA, VRK2, MAPK6, BAZ2B, CAPZB, TNFAIP8, NR4A2, HEXB, IL4I1, KLRD1, ARID5A, DNTTIP2, ITGA5, DDX60L, MRAS, AKNA, RCAN3, SLC36A1, HAVCR2, MX2, RPGR, AHI1, BCAR3, ZFHX3, CD6, RASGRP1, EEF2, DHFR, HMGN5, HELZ2, SEC14L1, PPCDC, PAPOLG, PLSCR1, TESC, PSMA3, RIN3, OLFM1, EIF4A2, FNBP1, TPD52, SET, DGAT1, DNAJB14, LDLR, RAB20, TRMT1, PIAS1, IFI44, MSI2, TAPBPL, PTGS2, GLA, EGR1, WDR48, ELL, PHF10, OXNAD1, BANK1, SPTAN1, SRRT, CCND2, KLF6, PALLD, ICAM1, ACSL5, ELK3, CD1B, ARAP2, ANKRD11, FNIP1, BCLAF1, IQGAP2, EGR3, ATP2B4, PDE8A, GZMK, IFRD1, U2SURP, NCOA1, CAP1, STAT1, SYNJ2, UBAP1, TCHH, MZT2A, MX1, POLR1F, TRA2A, SLC4A7, CD320, TCEAL3, DHRS9, CEP85L, RCOR1, MOB1A, TNRC6C, SLC43A2, NBEAL1, SGK1, LMNB1, INO80, PTPN22, ATP1B1, HK3, MTERF4, TNFAIP3, SDF4, BRCA2, SULT1A1, FOXO1, MAFG, SCML1, UBASH3B, RSRC2, NSD1, IL1B, EOLA1, IER5L, PHACTR1, ALDH7A1, BCL2, DUSP2, LUC7L, MGAT4A, RGS19, ECE1, ATAD2B, KYNU, SERINC5, TACC1, CD247, ID2, LENG8, DUSP4, PNN, PTX3, GTF3C1, AKAP12, RUNX3, RGS2, CREB5, OSER1, ASAP1, AUTS2, APOL6, ZFAND5, XPO6, PRKAR1A, ARID1B, HLA-F, ITGA4, SGMS2, KAT6B, IRF1, TMF1, NFATC3, MARCO, EXOSC3, STK38, ZC3HAV1, TBC1D2, USP36, NR1H2, KMT2E, AHR, ZFP36L1, MCM4, CMPK2, CDC14A, PIM3, CCSER2, DNAAF2, TAF13, DNAJB1, SHFL, PSME2, LEPROTL1, CUL4B, ANKRD37, STAG2, MAP3K3, RASGRP3, RALGDS, TNRC6B, DGKA, ZC3H12A, IL18BP, SLF1, C17orf107, MIS12, MCL1, ADPGK, ANKRD42, SYNE2, NBR1, WDR74, JDP2, RABGEF1, TOPORS, TRIB1, RAB11FIP4, USP9X, THADA, PDE4D, TNFRSF4, TRAF1, FRS2, KLHL5, CNOT4, TMEM123, VGLL4, PURB, FLVCR2, GPBP1, CH25H, BCL6, BEX4, RBBP6, COMMD2, FBXO33, CYFIP2, KLHL18, TCOF1, RNPEPL1, NPC2, APOL1, CXXC5, NFKBIA, CACNA2D3, ABCA9, PDZD8, ALAS1, CHSY1, LIG1, HELZ, G0S2, SNX10, NRDC, ARF6, KMO, RAPGEF2, MMP19, SRC, ARHGAP15, NIPAL3, KLRB1, ACP2, HNRNPA0, USP6NL, PXN, GTF2B, TSPYL2, PPP1R16A, CCNL1, ACTR3, SCP2, PPIF, LY75, BCAS2, ETF1, RHOF, CYLD, RASAL3, IRAG2, CMIP, ID3, RNF139, NAGPA, SRGN, SREK1, ARL5A, KAT6A, RIGI, IVNS1ABP, ST3GAL5, GPR132, SRSF10, PCGF5, HIPK3, USP15, REL, CRTAM, UBN2, PIGA, DNAJB4, SAMD9L, SRSF6, RGS1, GPR65, MKLN1, SH3BP5, SOCS3, WBP11, SPDYA, IL1R2, CD44, AAK1, PLIN2, GLG1, PIP5K1C, POGLUT1, CDKN1B, HAS1, MAP3K1, CD226, NLRC4, PIK3CD, GEM, ASB8, MYLIP, PSMC2, CASP8, CD69, PTPN6, GNAI2, VPS37B, DUSP10, TMX4, NR4A1, GLS, TBC1D22A, AGO4, GABARAPL1, CXCL2, MEPCE, RNF115, PHIP, FAM13A, LIMK2, IRAK3, PPP2CA, BAIAP2, DTX3L, MAPRE2, KLF7, HDAC7, RBBP8, CDKN1C, ATP1B3, JMJD1C, BTG2, RAB1A, PAK1, MLF1, DNMBP, ARL4A, TNIP1, ADAM28, SAMD8, JUNB, SERPINB9, CCN1, ZNF24, KLF13, SAMD4B, DDIT3, ZNF148, GZMM, BTG3, CFLAR, GIMAP4, MXD1, IKZF3, ELMO1, VPS53, ITM2A, SLC38A1, OGFR, CEP83, LIN54, PDE7A, IFI6, TMEM120B, ATP6V1B2, PDS5B, CASK, PARP9, PABPC4, TAX1BP1, STRN3, NOAZFP, KIFC3, DUSP6, PTPN1, NHERF1, CCNT1, SPAG9, SNAPC1, COQ7, SPP1, MEF2C, CCNYL1, HTATSF1, HBEGF, RSRC1, BDP1, PKN1, IGSF6, GOPC, SF3B1, SP110, KDM2B, HCAR3, IL7R, CREM, SYTL3, TLK1, CTBP2, ARMCX1, FURIN, PRF1, MAP2K3, OTUD1, PMFBP1, NR3C1, OTOA, RESF1, TUBB6, HHEX, CENPC, RNF141, CTLA4, RAB9A, CDC42SE1, HMGB2, NFIL3, KLF2, SATB1, SLC35B2, THAP2, GDAP2, LAT, NABP1, CD63, RSAD2, SSB, TCAF1, FAM135A, LGALS8, CXCL10, TCF7, ZBED4, DUT, IL32, PPP2R2A, C19orf25, ERO1B, SIPA1L2, ARID5B, MYBL1, BPTF, DGKH, PURA, IFIT1, G3BP2, PNISR, SC5D, ARL5B, USF2, PLEKHO1, RICTOR, CD93, APOE, IRF9, PCBD1, OTUD4, SESN2, PRKCH, ATF4, GBP3, IRF7, PDE4A, APOL3, PRDM8, CD38, TFDP2, AP1S3, ZBTB35, MYADM, CCNH, NCAPD2, ZFP36, PDE4B, TMED10, FKBP11, BTG1, SRSF7, FOS, ATP6V0A1, UBC, HAPSTR1, LAP3, CGGBP1, PLK2, UMPS, ZFC3H1, EML4, AP2A1, DGKD, JMY, RPAP3, CHI3L1, TMC8, PHF11, ARHGAP5, CPT1A, CTSW, AMD1, PER1, SAV1, USP16, EEPD1, CREBBP, BAZ2A, ANKHD1, ING4, IRF4, WDR45B, CD14, EIF5, ATP6AP2, RNPS1, GADD45B, CXCL3, SQSTM1, FBXL20, FAM53C, SAT1, ZFP36L2, EMD, SCCPDH, CHD1, ABHD11, ASXL1, NFKBIB, CD79B, GZMA, GRB2, AREG, MMP9, TIPARP, ASH1L, PPIG, RBBP4, FUS, RUFY3, TANK, USP12, PMVK, SLC25A36, IFIT3, RHOQ, SP140L, PTK2B, PTOV1, MITF, C11orf68, MYOF, IFIH1, NCR3LG1, HERC1, ACP5, ATL2, TAP2, WDFY1, GNB4, HSBP1, CCDC6, SPEN, APOBEC3A, SENP7, EDEM1, SRGAP2C, CHPT1, NFE2L2, LDHB, PHLDA2, PAN2, SMC5, MSL2, OAS3, MALT1, ADRA2B, CHST11, CYP27A1, STAT2, PDLIM1, STAT3, TNFSF8, MED29, ARRDC4, PSME1, CHRNE, CHKA, DYRK1A, ARIH1, TNFSF10, NFKB1, RB1CC1, MED13, APOC1, CDKN2AIP, PCM1, SMC2, HNRNPU, LYSMD2, SPARC, UBE2H, PMAIP1, P2RY6, ZNF318, SLC7A8, C12orf75, HEXIM1, HPS3, WAPL, JUN, ARL8A, IRS2, ZNF106, VAMP2, VEGFA, SIK1, SNAP23, RORA, OSM, PBXIP1, JAK2, ACAP2, ITM2C, OAS1, TRIM69, PTPN7, CXCL9, TET2, PELI1, FNIP2, AKAP10, TSC22D3, MYL12A, ANKRD28, PPM1D, SRSF3, EIF4A1, IDI1, PTPRJ, IFI44L, CXorf38, PRDM1, HGF, IRF2, PRP4K, SUN2, CD7, HCAR2
